Paper: PMC10098144 (part 2 of 2)
Gene lists read by software from the paper's tables and supplementary files (Rummagene). Names were converted to human gene symbols, whatever the organism studied; row order is not kept.

Column: JEM_20230002_TableS5.xlsx-signature_NHP_macC1QC-IL4I1
Caption: we generated gene signatures of the macaque macrophages and converted to human homologue genes (**Table S5**)  shows gene signatures for macaque macrophage populations  Click here for additional data file
Genes (72): ABHD12, AOAH, APOC1, APOE, APOL2, ASAH1, ATP13A2, C1QA, C1QC, C5AR1, CCDC152, CD14, CD4, CD63, CD68, CP, CPM, CREG1, CSF1R, CTSB, CTSC, CTSD, CYB561A3, CYBB, DNASE1L3, DNASE2, DRAM1, EHD1, ENPP2, FBLN7, FOLR2, FUCA1, GLUL, GPNMB, GPR34, HMOX1, HSPH1, IGFBP7, IL2RA, IL7R, LAMP1, LGALS3, LILRA1, LIPA, LYZ, MERTK, MMP9, MRC2, NR1H3, NT5DC2, P2RY13, PLA2G7, PLD3, PRDX1, PSAP, PTGDS, PZP, RARRES1, RGL1, RGS1, SCN1B, SERPINA1, SLCO2B1, SPARC, TCF4, TFEC, TGFBI, TIMD4, TMEM176A, TMEM176B, TNFSF13, TSPAN4

Column: JEM_20230002_TableS5.xlsx-signature_NHP_S100A8mac-CLEC4A
Genes (19): CD14, CD163, CXCL11, CXCL8, EMP3, FCN1, FN1, GPR84, IL1B, LMNA, OLR1, PRDM1, S100A4, S100A8, S100A9, SERPINA1, SOD2, TIMP1, VCAN

Column: JEM_20230002_TableS5.xlsx-signature_NHP_mac-RNASE6
Genes (73): ACAD10, ADA, APLP2, ATP1B3, AZU1, BIN1, C19orf38, C5AR1, CCDC152, CD52, CD55, CD68, CDC42EP3, CFP, CNDP2, CRIP1, CSTB, CTSB, CTSD, CX3CR1, CYBB, DDIT4, DES, DNASE2, EHD1, EMP3, FCER1G, FCGR3A, FGL2, FGR, FTH1, FUOM, GRK6, GUCY1B1, ITGAL, ITGAX, ITGB2, KLF4, LAMP1, LGMN, LILRA1, LILRB2, LPL, LTA4H, MS4A7, MTSS1, NFKBIZ, NINJ1, PECAM1, PILRA, PLD4, PLEK, PPDPF, PPP1R15A, PSAP, PTK2B, PTX3, PYCARD, RAMP2, RIPOR2, S100A4, S100A6, S100P, SCARB2, SH3BP5, SIGLEC12, SLC11A1, SOD2, SPN, TCF7L2, TNF, TNNI2, TXNRD1

Column: JEM_20230002_TableS2.xlsx-CD36hi_vs_CD36int-Unnamed_0
Caption: performed bulk RNA-seq on isolated CD36hi, CD36int, and CD36lo macrophages (Fig. 2 A and **Table S2**)  shows differentially expressed genes between human CD36lo, CD36int, and CD36hi macrophages (bulk RNA-seq) and gene signatures for CD36lo and CD36hi macrophages  Click here for additional data file
Genes (240): A2M, ABCC10, ABHD17C, ABRACL, ACSL5, ACVRL1, ADAM12, ADM2, ALDH16A1, AMFR, AMH, AMIGO1, AMMECR1, AMTN, ANKRD42, ANKRD63, AOC3, APEH, ARK2N, ASNS, ATOSB, ATP2A3, B4GALNT1, B4GALNT4, BARX1, BHLHA15, C10orf105, CA14, CAMSAP1, CAND1, CAPN1, CCL2, CCNB1, CCR2, CD2, CD47, CDCA3, CDKN3, CEMP1, CES4A, CFAP251, CFAP97, CGGBP1, CIROZ, COL4A3, COXFA4L3, CPED1, CRACR2B, CRNN, CRYBG2, CTSA, CXCL6, DALRD3, DBNDD2, DCAF6, DGKZ, DHFR, DIDO1, DLGAP3, DNAJC18, DTX1, ECM1, EDEM2, EHD2, ELP3, EMB, EVC, EXOC7, EXOG, FAM117A, FAM185A, FAM234A, FCRL1, FCRL2, FFAR2, FLT3, FTH1, FZR1, GCH1, GJA4, GLCE, GNPAT, GORAB, GPANK1, GPRIN2, GPT2, GRIN3B, GTF2B, H2AX, HAUS3, HAVCR1, HDLBP, HEBP2, HJURP, HRH1, HSD17B14, HSD3B7, HTRA3, IFI27L1, ITGA9, ITGB1BP1, ITGB4, JDP2, KAT7, KCNIP3, KCNJ2, KCNMB3, KCNQ4, KCTD3, KIF16B, KLHL21, KLHL4, KLRC4-KLRK1, KRT19, KRT23, LMO7, LPXN, LRRC4C, MAP3K12, MCM5, MFSD6, MGME1, MIA2, MRC2, MRPL13, MRPS22, MSH6, MTMR3, MYBL1, MYH10, NANOS1, NAPB, NDRG1, NEO1, NET1, NOP14, NT5C1A, NUDT21, OS9, PAN2, PBX4, PCDHGA10, PFDN1, PGBD5, PILRA, PIP5K1C, PLA2R1, PLCD1, PLCH2, PLEKHA6, PLEKHF1, PLEKHG3, PMS1, PODNL1, PPOX, PRDM16, PRIMA1, PRMT9, PRXL2C, PSMA4, PTGER2, PTGR2, PTPRE, PTPRK, RAB17, RAB43, RAP1GAP2, RASA4, RASD1, RASGRF2, RFESD, RFX5, RHBDF2, RPL13A, RPN1, RPS6KL1, RSPH1, S100A5, SCRN2, SCYL1, SDC2, SDCCAG8, SEC14L5, SELE, SERPINI1, SIGLEC6, SLC35B1, SLCO5A1, SMIM3, SNRK, SNRPN, SNX30, SNX33, SPATA33, SPHK1, SRPK2, STEAP4, STK3, STK38L, STRC, STRIP2, STRN3, STXBP2, SYNDIG1L, SYTL1, TAB2, TBC1D10B, TCEANC2, THBS1, TIMELESS, TLE5, TM4SF18, TMEM107, TMEM164, TMEM185A, TNFSF13B, TP63, TRAF5, TRAPPC5, TSPAN4, UCHL5, UNKL, USP2, UVSSA, VANGL1, VCAN, VPS39, WDR76, WTAP, ZBED8, ZBTB47, ZNF20, ZNF225, ZNF230, ZNF256, ZNF438, ZNF711, ZNF750, ZNF768, ZNG1E

Column: JEM_20230002_TableS2.xlsx-CD36lo_vs_CD36hi-Unnamed_0
Genes (407): A2M, AARS1, ABCC10, ABHD17C, ABRACL, ABRAXAS1, ACVR2A, ACVRL1, ADA, ADAM12, ADIRF, ADM2, ADORA2A, AK3, AKAP5, ALDH16A1, ALDH9A1, ALG3, AMH, AMTN, ANKRD42, ANKRD63, AOAH, AOC3, APAF1, ARHGAP26, ARHGEF19, ARID1A, ARID5A, ARK2N, ARRB1, ASNS, ASTL, ATP11C, ATP5F1C, ATP6V0E2, ATP8A1, B4GALNT1, B4GALNT4, B4GALT1, BANK1, BARX1, BCL2A1, BHLHA15, BPGM, BST1, C1QTNF1, C1orf116, C1orf162, C2CD4D, C5AR1, CAPN1, CARD16, CCDC112, CCL2, CCL7, CCNB1, CCR2, CCR5, CCRL2, CD2, CD36, CD44, CD47, CD82, CDCA3, CDCA8, CDKN2A, CFAP97, CFP, CIMAP1B, CIROZ, CLCN4, CLEC10A, CLEC12A, CLEC4F, CLEC7A, CLIC6, CLPTM1, CLU, CLYBL, CNTLN, COL4A3, COQ10A, COXFA4L3, CRACR2B, CRNN, CRYBG2, CSPG4, CTSA, CTSB, CTSS, CXCL6, CXCR4, DBNDD2, DDX20, DENND2D, DEPP1, DHFR, DIABLO, DLAT, DNAJC18, DPYSL2, DSP, DTX1, DYNLRB1, EDC4, EFCC1, EGR3, EHD2, EHF, EIF2A, ELP3, EMB, EMP2, ENO1, ERN1, ETS2, F12, FAAH2, FAM110A, FAM161A, FAM185A, FBXO10, FBXW5, FBXW7, FCGR1A, FCRL1, FCRL2, FECH, FFAR2, FFAR3, FKBP14, FLAD1, FOLR2, FOXN1, FPR1, FPR2, FTH1, FZR1, GAB2, GABARAP, GAPT, GBP5, GCH1, GFOD1, GJA4, GK, GLS, GMEB1, GORAB, GPD1, GPR18, GPRIN2, GPT2, GSAP, H2AX, H3C14, HAS1, HBA2, HDAC2, HDC, HDHD3, HDLBP, HEBP2, HJURP, HRH2, HSD3B7, HSDL2, HTRA3, IFI27L1, IL10, IL17REL, IL1RN, IL7, INCENP, INHBA, IRAK3, ITGA5, ITGA6, ITGA9, ITGB4, ITIH3, JDP2, KCNIP3, KCNJ2, KCNMB3, KCNQ4, KIAA2013, KIF16B, KIF3C, KLC2, KLHL14, KLHL21, KLHL4, KLHL42, KPNA6, KRT19, KRT86, LMO4, LMO7, LPXN, LRATD1, LRRC4C, LUC7L, MARCO, MCEMP1, MCL1, MFSD6, MINDY4, MORC4, MROH6, MRPS22, MSANTD2, MT2A, MTRFR, MYBL1, MYH10, MYL9, MYO1G, NAMPT, NANOS1, NBAS, NCAPG2, NCKAP1, NDUFV3, NEK9, NET1, NFE2L2, NFKB1, NFKBIZ, NIBAN3, NLRC5, NLRP3, NMT2, NOP14, NR2C1, NR2F6, NSA2, NT5C1A, NUDT16L1, NUDT19, NUDT21, NUPR1, OLR1, OS9, P3H1, PAN2, PAQR7, PBX4, PCDHGA10, PCDHGB4, PCED1B, PDP1, PER3, PGBD5, PHLDA3, PIGK, PILRA, PIP5K1C, PLA2G15, PLA2R1, PLB1, PLEKHA6, PLEKHF1, PLEKHG3, PMAIP1, PMS1, PODNL1, PPOX, PRIMA1, PRPF38B, PRPSAP1, PRSS12, PRXL2C, PSTPIP2, PTAFR, PTGER2, PTGR2, PTPN2, PTPRK, PVRIG, RAB17, RAB43, RAB5A, RASD1, RBKS, RBM38, RFX5, RGS3, RHBDF2, RHOQ, RIPK2, RMDN2, RPL8, RPN1, RPS15, RPS15A, RPS6KL1, RPTN, RTL10, S100A16, S100A5, SAE1, SCRN2, SEC14L5, SELE, SENP2, SENP8, SERPINI1, SIGLEC14, SIGLEC6, SIRPB1, SLC25A17, SLC25A4, SLC35H1, SLC36A4, SLCO3A1, SLPI, SMIM3, SMS, SNRK, SNRPN, SNX30, SNX33, SOD2, SPHK1, SPINT1, SPRED1, SQOR, SRPK2, STAG3, STIMATE, STK3, STK38L, STOML1, STRC, STX3, STXBP2, SUCLG2, SYNDIG1L, TAB2, TAGAP, TAGLN, TAPT1, TBC1D2B, TCEANC2, TCFL5, TGIF1, THAP2, THBS1, TIMELESS, TIMP1, TKT, TLE5, TM4SF18, TMEM107, TMEM185A, TMEM263, TMPRSS13, TNFAIP3, TNFSF13B, TNFSF8, TP63, TPRA1, TPSAB1, TRAF1, TRAF5, TRAPPC5, TRAT1, TREM1, TREML1, TRIM13, TRIO, TSEN54, TSPAN4, TTBK2, TUBA1A, TYROBP, UCHL5, USP2, USP38, UTP14A, UTRN, VCAN, VPS39, VWA1, WDR74, WDR76, WTAP, ZBTB41, ZBTB47, ZC3H4, ZCCHC24, ZG16B, ZGLP1, ZNF154, ZNF230, ZNF256, ZNF267, ZNF273, ZNF438, ZNF671, ZNF711, ZNF750, ZNF768, ZNF846

Column: JEM_20230002_TableS2.xlsx-CD36int_vs_CD36lo-Unnamed_0
Genes (95): ALG3, APEH, AR, ATP11C, ATP2A3, BANK1, C5AR1, CA14, CCDC112, CCRL2, CEMP1, CEP85, CLCN4, CLDN4, CLEC4F, CLYBL, COQ10A, CPED1, DALRD3, DBP, DGKZ, DIDO1, DLAT, EDC4, EDEM2, EGR3, EIF2A, EVC, EXOC7, EXOG, FAM117A, FBXW7, FFAR3, GLCE, GLS, GNPAT, GPANK1, GTF2B, HAS1, HAVCR1, HDAC2, INHBA, ITGA5, ITGA6, ITGB1BP1, KIF3C, KLRC4-KLRK1, KRT23, LUC7L, MIA2, MROH6, NBAS, NDRG1, NLRC5, NSA2, PIGK, PLCD1, PMAIP1, PPIL2, PSMA4, RASGRF2, RBM38, RCCD1, RPL13A, RPS15, RPS15A, RSPH1, SDC2, SDCCAG8, SENP2, SLC25A17, SLC35B1, SLCO3A1, SLPI, STOML1, STRN3, STXBP2, SYTL1, TAGLN, TBC1D10B, TBC1D2B, TCERG1, TMEM120B, TMEM164, TRAT1, TREM1, TREML1, TTBK2, UTP6, ZBED8, ZCCHC24, ZNF20, ZNF671, ZNF846, ZNG1E

Column: JEM_20230002_TableS2.xlsx-Gene_signature_CD36hi_mac-IL10
Genes (103): ADA, ALG3, AOAH, APAF1, ARHGAP26, ARID1A, ARRB1, ASTL, ATP11C, BCL2A1, BST1, C5AR1, CARD16, CCDC112, CCL2, CCL7, CCR2, CCRL2, CD36, CD44, CFP, CLCN4, CLEC10A, CLEC12A, CLEC4F, CLYBL, COQ10A, CTSS, DYNLRB1, EDC4, EGR3, EIF2A, FAM110A, FCGR1A, FFAR2, FFAR3, FPR1, FPR2, GAB2, GCH1, GK, GLS, GMEB1, GPD1, GPR18, HAS1, HDAC2, HTRA3, IL7, INHBA, ITGA5, ITGA6, KCNJ2, KIF3C, KPNA6, LUC7L, MARCO, MCEMP1, MROH6, MT2A, NBAS, NIBAN3, NLRC5, NLRP3, NSA2, OLR1, PIGK, PILRA, PLB1, PLEKHG3, PMAIP1, PRPSAP1, PTGER2, PTPN2, RHOQ, RMDN2, RPS15, RPS15A, SENP2, SIGLEC14, SIRPB1, SLC25A17, SLC35H1, SMS, SPHK1, STIMATE, STOML1, STXBP2, TAGLN, TAPT1, THBS1, TIMP1, TNFSF8, TPRA1, TRAT1, TREM1, TREML1, TTBK2, VCAN, ZCCHC24, ZNF438, ZNF671, ZNF846

Column: JEM_20230002_TableS2.xlsx-Gene_signature_CD36lo_mac-PTGR2
Genes (208): A2M, AARS1, ABCC10, ABHD17C, ABRACL, ABRAXAS1, ACVRL1, ADAM12, ADIRF, ADM2, AKAP5, ALDH16A1, AMH, AMTN, ANKRD42, ANKRD63, AOC3, ARHGEF19, ARK2N, ASNS, ATP8A1, B4GALNT1, B4GALNT4, BANK1, BARX1, BHLHA15, BPGM, C1QTNF1, C1orf116, C2CD4D, CAPN1, CCNB1, CD2, CDCA3, CDCA8, CDKN2A, CIROZ, CLIC6, CLPTM1, CLU, COL4A3, CRACR2B, CRNN, CRYBG2, CSPG4, CTSA, CXCL6, DBNDD2, DDX20, DEPP1, DHFR, DNAJC18, DPYSL2, DSP, DTX1, EFCC1, EHD2, EHF, ELP3, EMB, EMP2, F12, FAAH2, FAM161A, FAM185A, FBXO10, FBXW7, FCRL1, FCRL2, FECH, FKBP14, FOLR2, FOXN1, FZR1, GJA4, GORAB, GPRIN2, GPT2, H3C14, HBA2, HDC, HDLBP, HEBP2, HJURP, HSD3B7, HSDL2, IFI27L1, IL17REL, INCENP, ITGA9, ITGB4, ITIH3, KCNIP3, KCNMB3, KCNQ4, KIF16B, KLC2, KLHL14, KLHL4, KRT19, KRT86, LMO7, LRATD1, LRRC4C, MFSD6, MINDY4, MRPS22, MSANTD2, MYBL1, MYH10, MYL9, NANOS1, NCAPG2, NCKAP1, NMT2, NOP14, NR2C1, NT5C1A, NUDT21, NUPR1, OS9, P3H1, PAN2, PBX4, PCDHGA10, PCDHGB4, PCED1B, PDP1, PER3, PGBD5, PHLDA3, PIP5K1C, PLA2G15, PLA2R1, PLEKHA6, PLEKHF1, PMS1, PODNL1, PPOX, PRIMA1, PRSS12, PRXL2C, PTPRK, PVRIG, RAB17, RAB43, RASD1, RFX5, RGS3, RPL8, RPN1, RPS6KL1, RPTN, RTL10, S100A16, S100A5, SCRN2, SEC14L5, SELE, SENP8, SERPINI1, SIGLEC6, SLC25A4, SLPI, SNRK, SNRPN, SNX30, SPINT1, SPRED1, SRPK2, STK3, STK38L, STRC, STX3, SUCLG2, SYNDIG1L, TAB2, TCEANC2, TCFL5, TM4SF18, TMEM107, TMEM185A, TMEM263, TMPRSS13, TP63, TPSAB1, TRAF5, TRIO, TSPAN4, TUBA1A, UCHL5, USP2, USP38, UTP14A, VPS39, VWA1, WDR76, ZBTB47, ZC3H4, ZG16B, ZGLP1, ZNF154, ZNF230, ZNF256, ZNF273, ZNF711, ZNF750, ZNF768

Column: JEM_20230002_TableS4.xlsx-DEG_between_clusters-gene
Caption: LTB, and two clusters of activated DC (LAMP3, FSCN1, CCR7; Fig. 3 C and **Table S4**)  shows differentially expressed genes between macaque tonsil mononuclear phagocyte clusters (scRNA-seq)  Click here for additional data file
Genes (544): ABCA1, ABHD12, ACAD10, ACAT1, ACKR4, ACOD1, ACOXL, ACSL1, ACTG1, ADA2, ADGRE2, ADI1, ADM, ADORA2A, ALCAM, ALOX5AP, ALS2CL, ANKFN1, ANKLE2, ANKRD13D, ANKRD37, ANXA1, ANXA11, ANXA6, AOAH, APLP2, APMAP, APOC1, APOE, APOL2, APOL6, APPL1, AREG, ARFGAP3, ASF1B, ATOX1, ATP13A2, ATP13A3, ATP1B1, ATP1B3, ATP6V1B2, AZIN2, AZU1, B3GNT2, BCL2L11, BCR, BIN1, BIRC2, BMP2K, BTG3, C19orf38, C1QA, C1QC, C1RL, C1S, C1orf54, CADM1, CALHM6, CASP3, CCDC28B, CCDC34, CCDC50, CCDC88A, CCL17, CCL18, CCL19, CCL2, CCL23, CCND1, CCR1, CCR7, CD163, CD1B, CD1C, CD200, CD200R1, CD274, CD2AP, CD300LD, CD4, CD40, CD52, CD55, CD68, CD74, CD79B, CD80, CD82, CD83, CD84, CDC42EP3, CDH1, CDH2, CDKN1A, CEP350, CERS6, CFAP73, CFLAR, CFP, CGAS, CHST7, CKLF, CLEC2B, CLEC4E, CLEC9A, CLU, CNDP2, COL9A2, COQ7, COX20, CPD, CPEB4, CPM, CPNE3, CPVL, CR2, CSF1, CSF1R, CSF3R, CSRP1, CST3, CST7, CSTB, CTSB, CTSC, CTSD, CTSL, CX3CR1, CXCL11, CXCL8, CXCR3, CYB561A3, CYBB, DBN1, DDIT4, DENND3, DES, DGKH, DHRS7, DMXL2, DNAJB1, DNAJC15, DNASE1L3, DNASE2, DOP1B, DUSP2, DUSP5, DUSP6, EBI3, ECE1, EFNB2, EGFL7, EGR2, EIF3J, EMP3, ENO2, ENPP2, EPM2AIP1, EPSTI1, EREG, ERGIC2, ETS2, ETV3, EVL, F11R, F3, FADS2, FAM110A, FAM20C, FAM220A, FAM53C, FBLN7, FBXL5, FBXO2, FBXO8, FCAR, FCER1A, FCER1G, FCN1, FCRL3, FGFR1, FGL2, FGR, FHL1, FILIP1L, FLNB, FLT3, FN1, FNBP1L, FNIP2, FOLR2, FOS, FOSB, FOXN2, FPR1, FPR2, FRMD4B, FSCN1, FUCA1, FUOM, G3BP1, GAS7, GBP3, GCNA, GCNT1, GDPD4, GJA1, GMEB1, GPALPP1, GPCPD1, GPNMB, GPR137B, GPR141, GPR157, GPR183, GRK6, GRSF1, GSN, GUCY1B1, GZF1, H1-2, H2BC12, H2BC5, HDIP1, HELB, HINT2, HIPK3, HIVEP1, HLA-DRA, HLX, HMGN3, HMOX1, HTRA1, IDH1, IDO1, IER3, IFI30, IFI6, IGF2, IGFBP6, IGFBP7, IGSF6, IL15, IL1B, IL21R, IL2RA, IL33, IL4I1, INCA1, INHBA, IRF8, ISG15, ISLR, ITGAM, ITGAV, ITGAX, ITGB2, ITM2C, IZUMO4, JUN, KDM2B, KDM7A, KIAA0586, KIF2A, KLF4, KMO, KRABD2, KRT19, KYNU, L3MBTL2, LAD1, LAMA4, LAMB2, LAMP1, LAMP3, LCORL, LDHA, LDLRAD3, LGALS3, LGMN, LIPA, LITAF, LMNA, LPL, LRFN1, LRRFIP2, LRRK2, LSP1, LTB, LUM, LYZ, MAP2K6, MARCKSL1, MCOLN2, MEPCE, MERTK, METRNL, MIDN, MIF, MMP9, MPEG1, MPZL1, MPZL3, MS4A6A, MS4A7, MSMO1, MTSS1, MXD1, MYD88, MYL11, MYO1E, MYO6, MYOM1, NCAPD2, NCF1, NCOA7, NDE1, NDRG1, NEDD9, NEK6, NET1, NFKBIA, NFKBIZ, NKG7, NLRP3, NMRK1, NPDC1, NPM3, NR1H3, NRIP1, NRP2, NT5C3A, NT5DC2, NUB1, OASL, OLR1, OMA1, OPTN, OSM, OSTF1, PAK3, PAQR7, PCOLCE2, PCSK6, PDSS1, PDXP, PECAM1, PFKL, PHACTR2, PIGR, PILRA, PKIB, PLA2G7, PLAAT3, PLAC8, PLAT, PLD3, PLD4, PLEK, PLGRKT, PLIN2, PLPP2, POLD1, POLR1F, PPP1R15A, PRDM1, PRDX1, PRDX6, PRMT9, PROC, PROS1, PSAP, PSD3, PSIP1, PSTPIP2, PTAFR, PTGER4, PTGR1, PTGS2, PTK2B, PTPN1, PTPN12, PTX3, PVR, PXDC1, PYCARD, PYGL, PZP, QPCT, RAB11FIP5, RAB7B, RAB8B, RAB9A, RABGAP1L, RALA, RAMP1, RAMP2, RASD1, RASGEF1B, RASSF2, RCAN1, RCSD1, RDX, REL, RELL1, RFLNB, RGL1, RGS1, RGS10, RGS12, RGS14, RGS2, RIPOR2, RND3, RNF115, RNF19B, RPS27L, RRAGD, RUBCNL, RUNX3, RXRA, RYBP, S100A10, S100A4, S100A8, S100A9, S100B, S100P, SAMSN1, SAV1, SCARB1, SCARB2, SCARF1, SCD5, SCN1B, SCN9A, SCYL3, SEC61B, SEMA7A, SERPINA1, SERPINA11, SERPINB9, SESTD1, SH3BP5, SH3PXD2A, SHANK3, SHTN1, SIGLEC12, SINHCAF, SLAMF8, SLAMF9, SLC11A1, SLC11A2, SLC20A1, SLC22A23, SLC24A4, SLC38A1, SLC38A2, SLC39A14, SLC45A3, SLCO2B1, SMC4, SNN, SNX11, SNX9, SOCS2, SOD2, SPARC, SPATA6, SPN, SPTBN1, SSR4, ST3GAL6, STAP1, STARD4, STAT1, STAT5A, STOM, SUCNR1, SULF2, SUSD3, SVIL, SWAP70, SYNE2, SYNPO, TANK, TAOK3, TBC1D4, TCF4, TCF7L2, TENT5A, TFEC, TFRC, TGM2, THBD, TIGIT, TIMD4, TIMP1, TIMP2, TIPARP, TIPE3, TLR2, TLR4, TMEM140, TMEM176A, TMEM176B, TMEM37, TNF, TNFAIP2, TNFAIP3, TNFSF8, TNIP1, TNS3, TOB1, TRAF1, TRAFD1, TREM1, TREM2, TRIP10, TRMT1L, TSC22D1, TSPAN4, TTBK2, TXNDC16, TXNRD1, TYMP, TYMS, UBD, UCP2, UPP1, USP12, USP24, VAC14, VAMP8, VCAN, VMO1, VPS37B, WDFY4, WDR89, WLS, YWHAQ, ZEB1, ZFP90, ZNF395
